Paper: PMC12183837
Gene lists read by software from the paper's tables and supplementary files (Rummagene). Names were converted to human gene symbols, whatever the organism studied; row order is not kept.

Column: 13098_2025_1825_MOESM1_ESM.xlsx-Table_S1-Unnamed_1; 13098_2025_1825_MOESM1_ESM.xlsx-Table_S1-Unnamed_3; 13098_2025_1825_MOESM1_ESM.xlsx-Table_S4-Unnamed_1
Genes (58): NDUFB4, NDUFS2, NDUFA9, NDUFC1, NDUFB10, COXFA4L2, NDUFA5, NDUFB5, NDUFA13, NDUFA3, ETFDH, NDUFS5, NDUFA6, PRKAG1, NDUFAF1, NDUFAF3, PSENEN, NDUFAF2, NDUFS3, NDUFA7, NDUFA10, GCG, NDUFS4, NDUFA11, ADCY1, NDUFAF4, NDUFS8, PRKAA2, GPD2, NDUFS6, NDUFS7, NDUFB9, NDUFB2, NDUFV2, NDUFC2, PRKAA1, NDUFA1, GDF15, NDUFB7, NDUFV3, NDUFB8, NDUFAB1, NDUFV1, PRKAG2, PRKAG3, NDUFA2, PRKAB1, NDUFB6, NDUFA12, PRKAB2, GPD1, NDUFB11, COXFA4, NDUFA8, NDUFS1, NDUFB3, FBP1, NDUFB1

Column: 13098_2025_1825_MOESM1_ESM.xlsx-Table_S5-Unnamed_3
Genes (8): PRKAG2, NDUFA2, NDUFB8, GDF15, NDUFS3, NDUFS2, NDUFV1, NDUFA13
